Paper: PMC3693873
Source: Rummagene, which extracts columns of genes from supplementary tables. Genes are given as human symbols even where the study used another organism, and not in the table's order.

Column: 1746-6148-9-122-S2.docx-0-gene
Caption: A p-value <0.05, corrected for multiple tests, and an absolute Fold Change value (|FC|) ≥**2**  Additional file 2: Table S2List of primer pairs used for qRT-PCR and PCR  Click here for file
Genes (186): SRSF5, TNS4, APBB2, SMARCA5, SCRN1, NSA2, PRPF39, GAS6, YKT6, NIPAL2, OLFM1, CNTNAP1, LTBP4, PTPA, MT-ND6, FBXO2, KCNC4, H2AJ, SIGMAR1, PDCD6, FBXW5, BCL2L12, PTPN9, NFATC1, STK24, APIP, SNAP29, TXLNA, H2AC20, SETMAR, PLEKHA4, LUC7L3, DERL1, HNRNPA2B1, BRSK1, SH2B3, PNPLA2, REEP5, SCAMP2, CSNK2A2, DNAJC14, SKA2, PNMA2, SERPINE2, MAEA, NRXN2, BCLAF1, LIPE, GPHN, ARHGDIA, S100A8, DAPK1, HOXA9, ZNF354A, CAMK2A, LAMC2, PRKCG, SLC41A3, LMTK3, MECR, DGAT2, PNISR, RUNX1, PC, NR4A2, NEFH, IGL, AGBL5, PACSIN2, ADM, SSB, BAD, ZFC3H1, CHMP4B, PKIG, RBM6, GCLC, ZNF180, CCR9, CHPF, SLC25A20, CAMLG, SDC1, STK11, USE1, NDUFB2, MIB2, SYT5, ATF4, TIMP1, AP2A2, DPF1, GOLPH3L, ATP1B4, ARID5B, GZMH, EFCAB6, COL4A2, GATD3, SCRT1, MYH14, LAMTOR2, ARC, GMEB1, TRAPPC4, DNAJB2, TRABD, RAB3IL1, MOG, ANGPTL2, FARS2, ATP6V0E1, HACD3, ZNF879, FGD4, TFCP2, TMEM63C, MUC16, BHLHE22, ESD, DVL2, GSTM3, MT3, SMC5, TDP2, CREB5, S100A12, OSBPL5, EPHB6, NCLN, GUCY1A2, BLNK, DOCK6, IMMP1L, AKT2, CRIP2, BMPR1B, EPHA7, SETD1A, ALG6, REXO1, ALDH1L2, TMEM170B, PEX26, VOPP1, HSF1, PRL, ZNF282, THBS1, SHANK3, HCN2, TNFRSF19, DYM, CHRNB1, PIP5K1C, CCDC69, SGSM3, HIF1A, COL1A2, CUTC, CATSPERG, SH2D3C, SYN1, DOCK4, SPATA2, SEC24C, SHROOM2, BAIAP2, GHRL, RBM5, MRPS34, KIF13B, PIK3C2B, LAPTM4B, GFAP, DENND5B, RORC, S100A11, EIF3K, PRNP, HNMT, CREBZF, STK25, NEFL, BCL2L1, ANXA5
